Source: Rummagene, which extracts columns of genes from supplementary tables. Genes are given as human symbols even where the study used another organism, and not in the table's order.

Genes (21): ARG1 CXCR3 CTSW CD8B E2F7 CD8A CCL2 CACNA2D3 CXCL8 CD3G CAMP CD3E CD52 DPM3 CXCR6 DHRS9 CSF2 CCL7 CES1 CXCL10 CCL3L1
Column: media-1.pdf-0-GeneCard_Code
Caption: are indicated by GeneCard codes, but more information about each gene is listed in **Supplementary Table 1**  Supplementary Figure 1. Network map associated with upregulated canonical pathways from GSE152075 shows interferon alpha as a key regulator.Supplementary Figure 2. Network map associated shows relationships among significant canonical pathways from GSE152418.Supplementary Figure 3. Network map shows significant biological processes affected in brochoalveolar lung fluid of severe COVID-19 patients.Supplementary Figure 4. 10X Genomics Human Immunology Panel filtered differentially expressed genes in each immune subset (NK cells, T cells, B cells, and Macrophages) of severe versus mild COVID-19 patients.Supplementary Figure 5. Network map shows interactions between differentially expressed genes in severe versus mild COVID-19 patients.Supplementary Figure 6. Comparison analysis across the four analyzed datasets reveals canonical pathways consistently significant in COVID-19 patient samples.Supplementary Table 1. Descriptions of relevant genes mentioned in paper.Supplementary Table 2. Classification counts for GSE145926 quantifies immune cell populations in each BALF sample.Supplementary Table 3. Classification counts for GSE154567 quantifies immune cell populations in each blood buffy coat sample.Supplementary Table 4. Upstream regulators of significant dataset molecules present potential host therapeutic targets for COVID-19

Genes (9): JAML EIF2AK1 IL1R2 IFI27 IFIT1 IFITM3 FASLG IKZF2 HLA-DPB1
Column: media-1.pdf-1-eIF2α

Genes (24): RSAD2 VMO1 MX1 RB1 S100A12 MRPL53 ROMO1 SPP1 TNF TREM1 SLC25A37 ZNF683 RELB XCL1 EIF2AK2 SNCA MME OAS3 MEFV SCGB3A1 TNFSF12 EIF2AK3 SLAMF7 MT3
Column: media-1.pdf-2-LINC00877

Genes (5): CLEC4E CD40LG COL18A1 CD80 CD40
Column: media-1.pdf-30-CD28

Genes (5): CSF2 CXCL2 CRP CTLA4 CXCL12
Column: media-1.pdf-31-COL18A1

Genes (5): EGF DOCK8 EDN1 DEPTOR RIGI
Column: media-1.pdf-58-Unnamed_0

Genes (7): F7 FAS F2 FGF2 FLT3LG FAT1 FASLG
Column: media-1.pdf-61-ethanol

Genes (6): GDF2 GLI1 GPR39 FOXM1 GFI1 GNAI3
Column: media-1.pdf-62-FOXM1

Genes (11): IFNA1 IFNA6 IFNA21 IFNA16 IFNA4 IFNA7 IFNA14 IFNA10 IFNA8 IFNA5 IFNA2
Column: media-1.pdf-65-IFN

Genes (7): IHH IFNW1 IL13 IL1A IGF1R IKBKB IKZF3
Column: media-1.pdf-67-IFNW1

Genes (7): IL1B IL15RA IL18 IL17A IL1A IL15 IL17RA
Column: media-1.pdf-68-IL13

Genes (5): IL4 IL33 IL21 IL3 IL1B
Column: media-1.pdf-69-IL1B

Genes (7): JAK1 JUN KLF4 ITGB1 JAK2 JUNB ITK
Column: media-1.pdf-91-ITGB1

Genes (5): MASTL MAPK3 MAPK8 MAPK1 MAPK9
Column: media-1.pdf-93-Unnamed_0

Genes (6): NONO NPC2 NLRP12 NOD2 NOX4 NPC1
Column: media-1.pdf-114-NFkB

Genes (7): PRKCA PROCR PRKD1 PRKCD PTEN PPP2R5C PRL
Column: media-1.pdf-117-PML

Genes (5): RNASE2 RETNLB SELP RIPK2 RIPK1
Column: media-1.pdf-119-REST

Genes (8): ST8SIA1 SELPLG STAT3 STAR SOCS1 SMPD1 SMARCA4 SOD3
Column: media-1.pdf-120-SELPLG

Genes (7): THRB TCF3 TEAD2 SYVN1 HNF4A TGM2 TFEB
Column: media-1.pdf-121-STAT4

Genes (5): TLR2 TLR4 TLR3 TLR7 TLR9
Column: media-1.pdf-122-Tlr

Genes (6): USP7 VEGFA USP18 VCP USP22 VIPR1
Column: media-1.pdf-126-TSC2

Paper: PMC7899457
